Paper: PMC2367595
Source: Rummagene, which extracts columns of genes from supplementary tables. Genes are given as human symbols even where the study used another organism, and not in the table's order.

Column: 1753-6561-1-S1-S80.nxml--Unnamed_0
Caption: expression values and single-nucleotide polymorphism (SNP) genotypes were obtained from cell lines derived from **1**  Results of latent class analysis of linkagePhenotypeALG6CBR1DSCR2HOMER1TNFRSF11A
Genes (5): PSMG1, HOMER1, TNFRSF11A, CBR1, ALG6
